Paper: PMC5309879
Source: Rummagene, which extracts columns of genes from supplementary tables. Genes are given as human symbols even where the study used another organism, and not in the table's order.

Column: srep42707.nxml--Gene
Caption: The 2−ΔΔCt method was used to compare the mRNA expression levels between different groups. **Table 1**  Primers for RT-PCRCD86CD163BMP2VEGFGAPDH
Genes (5): BMP2, CD163, CD86, GAPDH, VEGFA
